Gene lists read by software from the paper's tables and supplementary files (Rummagene). Names were converted to human gene symbols, whatever the organism studied; row order is not kept.

Genes (2417): AUP1, OR5J2, HCFC1, KRTAP11-1, OR7D4, DCAF12L1, GMEB1, CPA6, PCDHB16, OR56A3, GNA13, MUCL1, ZNF578, BCO1, MAGI2, CHRD, SCTR, KMT2A, CCK, GPC5, OR4K1, CCDC28A, ZNF543, TANGO6, DCLK2, KDM2B, ARL17B, ALPL, PRSS1, SIAH1, SLC22A9, SPRYD3, SLC9A2, TRMT44, SCLT1, AGTR2, ZHX2, KRT2, FRAS1, OR6C65, BRAP, FGF5, GABRA4, PROM2, HCN1, KDR, SYCP1, SERPINA11, UGT2B15, KRTAP24-1, GRM8, FRMPD2, SND1, ASB10, VWA7, PRRX1, IL33R, WDR62, E2F7, TG, FANCM, TINAG, CDH6, MYLK3, GRIK2, ZNF320, TEKT3, FAM124B, CPNE4, MAGEC3, RASA3, TMPRSS15, OR10G9, MYO18B, LCT, PADI4, ZNF536, GABRA1, MAPK4, RAB39B, HGF, SCAND3, LETM2, IL21R, PRAMEF12, CAPN6, TRIM39-RPP21, MACF1, NUTM2D, ZNF331, RGPD4, OR8D1, TMEM176A, RET, IDUA, PHYH, CYP2J2, RYR2, TTLL2, CYP7B1, WASHC2C, NGF, DGKB, CUX2, CCDC85A, TAB1, GLRB, OR4C15, FBN3, TRAT1, ZNF284, MYL1, NNMT, SYNJ2, RTP1, SCRN1, HYDIN, TOGARAM2, ZNF835, CRNKL1, EXOSC2, H1-7, OR6C74, CHCHD4, VWC2L, PZP, FRMD4B, HCN4, SMARCA4, SLC7A7, F5, EPHA10, GABRR1, C19orf33, OLAH, NECAB1, RNF180, KRT12, GUCY1A1, CUL1, OR51E2, FAM120C, KRT75, ELF5, ACOXL, CLEC4C, PPP6C, CACNA2D1, COL5A2, MLIP, CLSTN3, RNF214, ATP13A5, CER1, SLC10A1, POM121L12, TPST2, MYO5B, MYRIP, KCNA5, AP4B1, OR4K14, OR10G2, IL1B, OPRPN, CBY2, ADH7, UNC79, IL17B, ALOX12B, GBA1, POMT2, DPEP1, AP1M1, PROX2, TLR4, KLF17, BMP5, CHMP4C, EFEMP1, SLC10A2, FRG2, KLHL20, ARID4B, CFAP299, JPH2, SGCZ, ADGRV1, GPR141, CD33, ITPRID2, H2AC1, MAP3K1, PCDHB6, NOS3, OR6C1, OR4X2, A4GALT, PLG, PIK3R3, FOXA3, KCNH7, UCHL3, LTK, MTUS2, PTPRB, TSPAN9, CHDH, ATP11C, PCDHAC2, MAP2K4, TUBB4A, NF1, UBA6, SLC15A2, RASSF9, TRAPPC9, TUBA1A, VPS33A, RNF152, SERPING1, BCL9L, FLG2, GPR158, POTED, MYH7, GPR63, PLCZ1, ARHGAP29, DMP1, TMEM132B, MAGEE2, GLRA3, DARS1, FAT3, MMP26, CDH16, GUCY2F, FGA, SLC35D3, ACTC1, DLGAP3, LIN7A, MS4A6E, OTOL1, SGIP1, CBFA2T3, AHNAK, NONO, OR13C8, CCDC60, KSR2, LRP1, SCN9A, CUBN, CERKL, PCDHB13, OR6C2, ZNF343, STYK1, A2M, SUCNR1, TENM4, OR10X1, PDE4C, SLC26A7, EXPH5, ESYT2, LANCL1, FCRL5, HTR5A, PRDM13, ZBED2, FAM47B, TP53, GCLC, PGBD3, CAD, CACNA1G, NDNF, CALCRL, PHLPP2, IL7R, CDH12, ANAPC7, DMRT2, NLRP5, ATAD2B, FRMD3, SERPINB3, HOMER1, PDCD6, IGF2BP1, CCDC180, SLC9A4, PAMR1, LRRC8D, ITGAD, TRMT2A, OR52J3, SALL3, RIMS2, DRD2, C1orf105, TRIM58, CGAS, MAFG, MYF5, PKLR, THBS4, NLRP14, BCAR3, FASLG, ZNF750, ATP5PB, PRRG3, CELSR3, SRCIN1, ATP8B4, PAGE4, KIAA1217, SLC13A3, CRNN, TRMT9B, WDR12, CDX1, VWA3B, GNAS, CDS1, FLT1, MC2R, ETAA1, DBX2, IKZF2, FETUB, IL38, BCL6B, BMPER, LSR, PATZ1, CHRM3, SALL4, FRY, AGXT2, FOXN2, RTN4RL1, ADGRL4, SPOP, GJB5, RNF150, NAA11, PLEKHA7, CMKLR2, HRCT1, CARS1, OR8H1, OR6C70, THSD7B, SALL1, ASH1L, SLIT3, CYP4A22, PDE6B, TKTL2, MIER2, DSG1, RAD50, GUCA2A, CYP11B1, COL17A1, USP8, LRRC3B, MAN1A2, ARL16, FAT1, LRRC4C, KCNH5, UVRAG, GHSR, CXorf66, SCN3A, MADD, SERPINA7, OR13C3, ADH6, VCAN, FAAH2, SLC7A2, GNAQ, OR2M5, ACTG1, DOCK3, GALNT13, UBR4, MEGF10, ABCC9, NUP93, CST8, SH3RF3, PSG4, FN1, TMCC3, DMD, AGPAT4, DPP10, DNMBP, WNK2, CDKN1B, B2M, TRIM60, MYO1F, SLC17A9, SIGLECL1, MARCHF1, RFX6, RAC1, PIK3CA, DMXL2, EDIL3, NEFL, MROH2B, VWA2, OR11L1, CYP2C9, OR2F1, SEZ6L2, A1CF, NPBWR2, FYB2, C7, CFHR5, DCAF8L2, FLT3, PTPRR, TRPC7, HHLA2, DGKI, NLRP12, ITGA2B, OR6F1, SHROOM4, CYLC1, PAPOLB, CTNNA2, GARIN2, BRAF, EPHA2, TSHZ2, GDF2, IPO13, CFAP58, CPAMD8, AOAH, OR52N1, OR5B17, OR5AS1, ACBD5, ATP6AP2, RGS7, ZNF160, KLHL4, OR7D2, CASS4, SPAM1, CDH10, ZNF600, SEMA3D, OR5AC2, KCNT1, CYP4Z1, OTOF, SLC5A7, RIMS1, CDH18, ASPSCR1, AGTPBP1, OR2A12, RP1, GLT6D1, ST8SIA5, HNF4A, SAGE1, OR52A1, GOLGA8J, FRS2, TPX2, CLCN1, CFTR, CACNA1C, KCNK1, CALN1, CD2, ZNF334, ERBB3, NLRP4, ZNF556, ACSL5, AGAP9, FMO2, ITGA5, PPFIA2, PER3, MAN1A1, NACAD, PKHD1L1, GPR50, NPC1, CDK4, MUC16, BCLAF3, CCL8, AKAP9, DSG4, MAGEA12, TOGARAM1, MEMO1, KL, PARVG, KRTAP5-10, KRTAP4-5, CCR7, CPE, OR5AN1, PCDHB3, ANKMY1, EFHB, ZNF599, PRAMEF11, ZNF229, DUSP15, SCN11A, MAGEC1, GIMAP6, KRT6C, CNGA3, NOS2, MNDA, SLC7A3, DSG3, LYSMD1, CD53, CEACAM6, FLG, FLNB, UGT3A1, DZIP1, ADCY8, ANK2, USH2A, DCAF8L1, LAMA5, ADAM18, MEFV, DLL3, LMTK2, AP1B1, EGFL6, ZSCAN2, CCDC102B, RAD51AP2, PSG2, ABCA12, KIR2DL1, SELENBP1, CABP7, AP1G2, HTR7, CAGE1, DPRX, CFAP210, RIPPLY3, GALNTL6, MAGEB16, ANKRD27, IL36B, STK33, AADAC, DNAJC16, RORB, OR2T3, MAP3K5, CFAP65, OR2D2, DEFB121, OR10A6, CSMD2, MAPT, ARID2, GARIN6, SENP7, HBD, SIGLEC7, PRKCQ, DNAH11, NHSL3, KALRN, GMDS, UGT2A3, ZNF319, PLCE1, FAM135B, GFRAL, CADM2, NRXN1, SLC6A1, DHX15, OR8D4, SLC38A4, VSTM2A, KCNB2, UNC5D, GTPBP4, CARF, MS4A3, RGS6, OR51Q1, VSX1, TAS2R41, SMR3A, CETN1, ARPP21, TRB, CABP4, SNCAIP, PCDHB9, ADAM2, CFAP74, ZFAT, TAS2R60, CRACDL, CEMIP2, ADGRG4, AXDND1, HTATSF1, LRTM1, ZNF484, CACNA2D3, SYT1, SPDYE6, HERC3, PRB3, ASB5, OR4K13, ZNF695, FBXW10, PCSK5, PRKG2, ZDBF2, CNTNAP4, GRM6, ACKR3, OR4A5, FCGBP, STAU2, PCBP2, GPR135, RNF182, TOM1, PRSS54, SGCG, RERE, PPP4R3A, DNER, CKAP4, CGNL1, KIRREL2, PRKDC, HLA-DRA, NETO1, NCOA6, ELFN2, APOL3, ACSL3, C3orf70, AFM, RGPD2, GPR174, TMEM176B, MYH11, OR2T12, COL11A1, TMPRSS11A, LRRK2, CNTNAP5, AK7, SAMD9L, LRP1B, ARK2C, P4HA1, TCTN1, FER, NPR2, KHDRBS3, OR5F1, PAPPA2, ACD, DPPA4, SLC24A3, LRRC4B, KITLG, ANK3, INSYN1, LRP2, RAD51C, TACC2, CNGA2, EPB42, PLXNA4, TFPI, FRMPD4, ANKHD1-EIF4EBP3, GALNTL5, PDE6C, GRIN2B, TERB2, ATP2C2, OR1M1, INTS6L, CBLB, HRH4, IKZF3, CREBBP, UPF2, AGBL1, RLN3, MXRA5, ZFP64, LMTK3, ABCA8, PID1, OR8I2, WHR1, GCNT3, HLA-DRB5, PPP1R13L, PRR30, ELAVL2, PCED1B, REG4, PRUNE2, TEX101, DCD, CFAP53, RNF217, MS4A6A, TPP2, ARHGAP44, COL11A2, FBLN7, RXRA, LONRF2, DCAF4L2, SLC46A3, OVGP1, MUC3A, PDE10A, PRRG1, MSTN, INSYN2A, IGSF10, FAM221B, FYB1, ZC3HC1, NUTM1, OR1G1, CX3CL1, POLR3A, GRM4, FPR1, SNTG2, MERTK, SLC5A12, RIC3, CFAP206, MIP, SERPINA4, RASSF7, ESPNL, ZFP3, OPRK1, LELP1, ISX, DDX60, KRT82, WDR33, MBD1, CDH9, RPTN, ZNF638, DOK6, OR4K5, CHD6, GUCA1C, GZMA, OR1N2, MED12, SAMD12, FOLH1, OR3A2, CRLF2, AHSP, FHOD3, ANO4, ZSWIM3, DDX3X, RAG2, ADAMTS19, ZNF766, LMO2, ABCC4, KCNK9, PGR, DDX53, ZNF347, ZNF514, TENM1, CDH2, KCNC2, CEP128, KRTAP10-5, MEAK7, TRIM74, TOX2, CEMIP, MROH7, C6orf15, ARHGEF2, PTPN11, ARHGAP6, OR11H1, XDH, PRDM11, MATN4, LRRC7, OR4M1, CASKIN2, COL4A2, ALB, MYO3B, SIGLEC11, NYNRIN, CTAGE1, WDR49, GSAP, MUC12, DYRK1A, ST7, HRNR, GAGE10, COL24A1, PTEN, OR11H12, CASZ1, ZNF701, SYTL2, MAST4, ERBB4, PLCXD2, RPH3A, PDE1A, DUOX2, HHIP, PCDHB2, ADAMTS6, SRGAP3, RLF, RPLP0, KCNJ3, BUD13, BST1, ZNF415, SVEP1, SKI, ATP6V0D2, MTOR, C4orf17, CSRNP1, TGM6, OR4K17, CCR8, SIGLEC12, DSP, IL5RA, PDHB, ZNF211, COL4A5, NPAS4, VANGL2, CNTNAP3, MAP2K1, MYO7A, VAT1L, GABRA2, NEUROD4, NMNAT3, DAB1, KIF23, PCDH15, CD163, TRAK1, OR2M3, GPR45, OR5H6, HFM1, LACRT, TRRAP, USH1G, TLL1, SHROOM3, MYLK, ELOA2, APCS, CREB3L4, NKD2, POPDC2, IER5, KRT18, MBD5, LPAR4, OR10T2, DAG1, CR2, SLCO6A1, PLCL1, ENPP3, GPR152, GRB14, LAMA2, RNF17, TP53BP1, MAGI3, TDRKH, CCR2, SRGAP2, BCL9, ACSS3, HSD17B2, MGA, POTEA, HAVCR1, JAML, PGK2, HAO2, KCNQ3, HSCB, GPR139, CCDC186, EYA1, TVP23A, MAEL, PEG3, FASTKD3, QSOX2, LMBRD2, SCN2A, DPPA2, YLPM1, OR51B5, CCR4, SLC17A6, RETNLB, AGT, PTPRN, GAP43, USP34, KYNU, C8B, CSMD1, DDX17, OR2J2, SFI1, THSD4, OR6A2, MUC4, AMHR2, TERF1, AVPR1B, PCDHB10, EXD1, ELAC2, LEPR, OR2L3, MYH6, CCDC54, KCNJ8, KCNK5, TTF1, SYT2, SORL1, RUNDC3B, TIGIT, ZNF682, PSG7, FREM1, THADA, PCDHB4, ACOT2, U2AF1, ACKR1, ZAN, MAP3K11, PCDH20, TRPM6, ADAMTS20, RNF207, RTN1, ZSWIM2, OR2A25, VGLL1, CD5L, PTH2R, OR4C46, APOB, INF2, FSTL5, C1QTNF2, NCKAP5, KIF5A, OR2B3, PCDH11Y, ANKRD45, SLC7A13, PTPN9, PHF7, COL6A6, BLTP1, SLC2A12, GRID2, INSR, DENND2A, ZNF479, ASTN2, ST18, NEB, CDHR1, PCDH19, RSPO2, ADGRB3, IL37, PPIL2, TDRD5, DSCAML1, ARHGAP26, DEFB114, NLGN4X, ERICH3, ALG10, PTPRC, PCNX2, ADAM28, NLRP10, EPHA3, ANKRD35, MINDY3, OR5B3, REG1B, MYOCD, COPA, SLC16A12, INMT, CSPG4, OR2M7, MMP9, ZNF223, APBB1, KPRP, ACTL9, SGSM1, KANK2, WSCD1, ANKRD30A, FANK1, CLCA4, FAM216A, CIMAP1A, IFRD2, CARD10, OR5AP2, SAMD7, PGLYRP4, TRERF1, TRPC6, COL9A1, IL1RAPL2, FAM209B, CD163L1, PROX1, ZC3H11D, FBXO40, OR51A4, NOL4, PSG11, RBM11, ACVR1C, TEX15, CA3, PROS1, CRP, TSKU, CYTIP, ADAMTS10, SERPINA10, GALNT10, CD72, TMEM225, DCHS2, GJA1, PRB2, SMURF2, PIK3C2G, MYPOP, TAS2R9, KRT77, ATP1A2, ZNF230, CATSPERB, DTD2, BCAM, MYH4, DOCK2, ROBO2, BCAS1, FKBP9, TEC, INPP5D, AP2B1, RYR1, PTPRZ1, CAMKK2, OR52B2, TREML4, NLRP11, CDH1, GRM3, TM7SF3, CCR10, ADK, AMER3, FER1L6, TAF1L, PXDNL, ZNF251, ENAM, SLC5A8, NAALADL2, FABP1, L3MBTL3, PITPNM3, TRHR, MYOM2, MSMO1, ZNF761, KLKB1, B3GLCT, SPAG17, PCDH18, USP19, ACP5, NDST3, PRKAA2, TRIP4, GJB4, SGSH, FOXR2, HPSE2, OR51B2, CNTN5, GIMAP8, OR10K1, TNFSF11, MAGEL2, ATCAY, PTPRN2, DCSTAMP, KDM6A, KIF4B, TMPRSS7, LPA, ABCA9, WNK3, LRRC37A3, CYP4F8, OBSCN, SAG, CCDC73, USPL1, CAPSL, ABCG8, LAD1, ZNF804A, EPPK1, KIF1B, LAMB1, OR13F1, GCOM1, AKAP4, CPXM2, CFAP95, OR4N5, ADGRB2, RNMT, CCNB3, ZNF679, ZNF737, C1orf216, OR5H2, SYNE1, INAVA, OTOA, ARID1A, CAVIN2, SNX13, C14orf39, CP, MMP11, TRIM64B, CLEC17A, KRT78, SCN5A, ARFGAP1, DISP1, HECW2, GSDMC, PPFIA1, SPINT2, CSN3, OR6X1, HS6ST3, CPA4, GCSAML, ADH1B, IRAK3, FREM2, KCNA6, ST14, SPRY1, PCDHB7, F13B, IL17RD, ADAM23, PASD1, CHL1, TPH2, SPACA3, OR5H15, PYHIN1, TRIM71, ZNF706, TAFA2, RDH8, DACH1, XKR3, DNAH1, OR4E2, TRPC5, SAMD9, GIMAP2, GAL3ST1, OR5H14, EPB41L2, EVI5, TAF2, EDN1, NUP42, CCNB1, CFAP77, MAGEC2, PRAMEF14, KIF3B, RICTOR, PPIP5K1, MICAL2, SDR16C5, ANKRD34B, SLC22A6, CX3CR1, NAALAD2, PCSK1, OR2G3, CACNG5, ZNF560, DYNLRB2, KRT37, MLPH, SMARCAL1, ZNF214, POLR3B, CACNG3, ADAM29, SLC6A13, DCN, MROH1, PLEKHG3, AMPD1, SCAMP1, CACNA1F, ARHGAP36, PRAMEF20, DCUN1D5, NBEA, NAP1L2, TLN2, KRT3, LILRA1, DMGDH, CAVIN1, DOCK8, ZNF780B, OR7G1, DNAH5, PPP4R4, WAS, OR51I1, NALF1, TSSK1B, TACR3, NLRP13, CLDN4, KCNH2, ITPR1, ATG4A, PTK7, LDHAL6B, APBB1IP, LPIN1, C9, AKR1D1, RNF133, EPS15L1, KEL, CFAP92, TAB3, FPR3, NDUFAF2, SEMG2, KIR3DL2, OR52E4, SULT1E1, OR6V1, BTNL8, NME8, SHANK2, LILRB4, OR4F17, CELA3B, DDN, RBP3, GRIN2A, ALPK2, EPHA7, ANKRD12, OR52E2, OR51F2, C12orf76, PLCG2, PRLR, THAP12, TNS3, FAM47C, ERCC2, LSM11, IQGAP2, TRHDE, FPGT-TNNI3K, OR51S1, TBC1D2B, ZNF101, UMODL1, COL1A1, LIPH, COL4A1, CTNNA3, TPSAB1, AKR1C4, MB21D2, SPEG, ATP8A1, EZR, CORIN, AFAP1L1, PTGFR, GK2, IGSF9B, SMC5, ANO2, FAM171A1, NOBOX, TSPAN8, OMA1, PDE7B, MME, OR13C5, MYOZ2, FAM234B, COL22A1, KCNJ12, OR6C4, FOXA1, ANKRD11, ZBBX, DLG2, PSG9, CAP2, IGSF1, ZC3H4, GPR171, OR5I1, PENK, COL14A1, ACP6, UTRN, ZNF418, OR8U3, TRA, DEPDC5, GREB1, CTNNAL1, TTN, OR4A47, OR10K2, NPR1, FATE1, KCNN3, CD300A, NRG1, OR10AG1, PIK3CB, ABCA4, ADAMTS2, RBM33, BCL11A, P2RX5, CT47B1, PLCB1, XKR4, OR5V1, OTOGL, TLR7, CWC27, OR4Q3, PPL, FAM90A1, PRKAR1A, FCRL1, OBP2B, MYO3A, CBFB, CFAP47, OR1C1, TRIM49C, H3C8, ALG13, PLB1, PAK5, ACTRT1, SPTBN4, PPP1R3A, IMPG1, TANC2, DKK2, PBX2, AK8, OR1A1, CNKSR3, HTR3D, OR2C3, SFT2D2, DNAJC5B, OR2T1, OR14C36, PARP9, PLCH1, SYT10, SETBP1, GRIA1, RARS2, TBXAS1, GABRA3, OR52A5, OR8G1, TPTE2, KNSTRN, CR1L, COL21A1, TBC1D13, POTEB, CACNA1S, WDR37, MYOC, OR52E6, TASL, SEPTIN6, SEPTIN12, SLC38A1, MPP7, CTNNB1, POTEJ, EMB, CEACAM19, GHR, ZNF350, OGDHL, DCAF13, RAVER1, PKD2L2, ERCC3, OR4C13, SERPINA5, COL6A3, TAS2R43, TM9SF4, POU6F2, ODAD2, CHRDL2, MCHR2, ANK1, CCKBR, SYT13, ATP13A4, SEPTIN10, FUT9, FILIP1, PAPPA, FAM86B1, TULP1, ITGA4, E2F8, OR4M2, FFAR4, CACNA1D, MYT1L, ZNF567, LHFPL6, ICE2, IL9R, IL1R1, HSD3B1, OR5K1, DHRS9, ZNF99, FSHB, EPYC, BRPF3, LTN1, ANGPT1, RPS6KA2, DDX49, B3GNT4, SLC26A2, SYK, ACSM2B, OR13G1, KANK4, SLC16A14, HTR1E, FAM13B, CLEC4M, OLFM3, ADCYAP1R1, ATM, SLC16A1, CT45A5, CD84, IDH1, PLEKHG2, OR6T1, OR2A5, COL5A1, UGT2B17, ACSM1, RGS18, FBXL13, TIAM2, NEXMIF, OR13C4, STPG2, PKHD1, FGF6, TBX21, GABRE, FNDC1, CLEC5A, GRIA3, KHDRBS2, CPXCR1, PPFIBP1, SLC25A32, CEACAM5, NFE2L2, KCNQ5, LGI1, GPR22, NPNT, SI, OR10P1, SPTAN1, KRAS, AOX1, CYLC2, PRDM1, ATP2A1, CPED1, MAP1A, SLC27A6, NWD1, PSG3, TNFRSF9, KCTD8, OR10J1, CEP85, GPRC6A, MUC7, GP2, SLC44A5, AMIGO2, OR5AK2, CNTN1, ACACB, SPAG16, COL5A3, UBL7, SCN1A, TMEM200A, ADGRE2, FMO3, CCDC141, PLCB4, SLC17A2, INSRR, EPHB6, MKI67, DNAH2, PRAMEF10, ASIC2, LIPI, TPRG1, KERA, JAKMIP2, OR5T2, SLCO1A2, RBM46, UBASH3A, OR5K3, ASXL3, MYO9A, SLC8A3, HS3ST4, CORO7-PAM16, IL18, NTRK3, CHRDL1, ARNT, ESRRG, FBXO24, DCDC1, DSCAM, NYAP2, SAA1, SLC12A3, DNAH9, UGT2B11, SDK2, HABP2, CNGB3, HERC5, CDH20, NPY1R, BLM, TCF20, TNIP3, GLYATL1, KIAA0319, STK11, DNAH8, XIRP2, APOBR, ADH1A, GGT5, PTPRT, TMEM273, PCDHB12, NUP210, NEFM, SELP, CCER1, SCO1, HK2, DGCR8, GRIN3A, MAGEA10, HERC2, HOXD8, FERMT1, WNT8A, AKR1B10, FAM184A, KLF12, RTP3, DNAH3, ADAM32, COL6A5, GPRIN2, EPHA6, TUBB, KRT28, SP140, BDKRB1, CACNA1E, NLRP3, CYP4F12, TENT5D, RGPD3, OR2G6, ZNF648, LUZP2, SLC6A14, PTGIS, SEC24D, SLC10A4, SIGLEC16, CFAP54, DEFB115, SLC1A5, GRID1, ZNF585B, DMBT1, CASR, FTHL17, SEC14L4, CLK2, PDHA2, MED12L, AQR, SCN8A, FBLN1, MECOM, SLC12A5, OR5T1, KRT25, MYH13, BMP2, CLCNKA, LRRC37A2, SF3B1, C22orf23, KRTAP5-3, IL18R1, GOLGA8G, FGF3, TNPO3, SULT1C3, FAM47A, IL1RAPL1, KRT26, ADAMTS18, MYBPC2, CSMD3, KLF4, EXOC1, IL17RC, CD1C, VASH1, FGFR2, ZFPM2, MARVELD3, CACNG6, OR6C68, VWA5A, TRANK1, NEFH, PRSS58, SPANXN5, ARHGAP17, NBPF10, CXCL5, SCMH1, FGFR3, PREX2, DOT1L, C10orf71, CFAP57, TBX10, EHHADH, LRFN5, RUNX1T1, ITGB4, DCC, CWH43, NEBL, TRPC4, SLC4A10, PRRC2A, IL31RA, MCU, VPS13B, BCL2L12, HYPK, DSPP, ATP1B2, MAGEE1, RPGRIP1L, SLC9C2, TTBK2, BMPR2, KLHL13, GABRQ, FAT4, LRRIQ4, UGT2B4, HEPHL1, AQP2, MGAM, DYDC2, POTEE, FLNC, KIF5C, MED23, FOXP1, LYZL6, RERGL, FMNL2, OR4D11, IQCH, OR2Z1, CLDN7, ZFP2, TGDS, STAT4, VWF, SLC4A2, REG3G, TUT4, SACK1B, MRTFA, SYT9, AMER1, EFTUD2, TMEM119, CD2AP, FNDC7, EPHA4, USP9X, GK, FCMR, CDH8, ADD2, MTMR11, XPOT, ZNF488, HTR2C, DAW1, OR51T1, C6orf118, NLK, CEACAM20, ME1, OR56A5, LCN9, LAMC2, SLC7A11, EPHB1, OR4D5, AMPD3, ARHGEF11, TMCO5A, B4GALNT2, GLDN, OR52D1, THEMIS, GNAI2, DSG2, CR1, IL20, FAM81A, ARHGAP21, OR1S2, CHRM2, OR2T33, NPHP1, OR13C2, SORCS3, MTCL1, PLCL2, ADAM7, SPEF2, ECRG4, GRXCR1, ADCY10, HTRA1, TREML2, KLHL14, CSF2RA, AKT1, SIGLEC6, SPTLC3, PPIG, DKK3, AREG, ADAMDEC1, ZPLD1, LRRIQ3, CYP4X1, CMYA5, DTX2, ERN1, ALOX15, MUSK, KCNK13, PWWP3B, MAPDA, DDX41, GABRA6, CFAP221, EPHB3, MKX, GABRB2, NXPH2, CRACD, ATP10D, OR2AK2, MAGEB1, OR8B8, IL18RAP, LUM, ACE, ZNF804B, LTBP2, GBP6, PTDSS2, CLVS2, GALNT15, RMDN2, PRKAG3, TIMM8A, ZNF675, SLC17A8, ADGRF4, CALCR, CLSTN2, ABCC3, ADGRL2, SACS, PGM2L1, FAM193B, OXA1L, ARHGEF5, LRFN2, ZNF79, SCN10A, GRIK1, UGT2B28, MET, SERPINB13, RNF32, ABRA, MVP, CPLX4, OR1Q1, NCR1, DSC1, KIAA1958, OR13C9, TNFRSF10B, USP28, SLCO1C1, CCT8L2, NETO2, MX1, PTPRE, USP29, DENND3, EGFR, DZANK1, PEF1, ASTN1, TAS2R1, FANCD2, NUP107, OR51B6, COL3A1, EXD3, ANPEP, GRIK4, MUC13, NLRP2, SETD1A, RPGRIP1, ABCB1, TPTE, RYR3, ST8SIA3, KRTAP5-7, DGAT2L6, CDH7, EMILIN1, PI4K2B, OR51G2, ZNF814, HEPH, DPYD, CROCC, NAA10, SLCO1B3, IGSF11, LGSN, EBF2, NLRP9, PPARG, ZNF534, C3, NLRP7, CYP2C8, SLC12A8, LVRN, PMEPA1, KCNB1, SYNDIG1, KIT, SH3PXD2A, EREG, SLC26A8, STAG2, AQP12A, PRDM5, OR8J3, NLRP8, ECE2, OR51I2, CNTNAP3B, KCNK10, LHCGR, ZNF676, RTL3, COL4A4, CCDC74A, STMN2, STRN, NPAP1, CRTAP, FOSB, CD96, HDAC9, ST6GAL2, SYCP2L, EFCAB6, MS4A1, VSTM4, KRTAP5-4, OTOR, BPIFB4, MC5R, MAML2, MYO7B, SMAD2, STK24, CFAP300, OXCT2, SIX4, ABCF1, FBXO15, ZP1, GIGYF2, NOTCH2, OR5M10, MYH15, FGFR1, GDAP2, USP26, MTR, NRK, HUNK, ARMCX5-GPRASP2, OR9A4, MAPKBP1, TMEM130, SPATS1, GABRB3, HMCN1, LARS1, RELN, ACTL8, RBMXL1, TXNDC2, UGT1A1, IFT52, INSIG1, TRIM48, CCDC61, CAPZA3, SSX3, GAS2L2, STXBP5L, TCAF2, LCE3A, HS6ST1, KRT71, STAB2, DYNAP, CLVS1, SPANXN2, GAPVD1, CLEC14A, HTR3E, GH2, CHST15, DCANP1, LTBP1, CAPN13, MUC2, RHEX, LHFPL4, RANBP17, CATSPERG, ODR4, PRAMEF4, OR4K2, ALDH3A1, PCDHGB4, DNMT3L, HSPA4, ERC2, TNN, CFAP61, NRP2, ZNF883, TMEM196, MYL2, ZNF516, SMG7, KCNH8, GABRG1, KCNT2, DPYS, UNC13C, OR51L1, CLGN, BEX5, OR52R1, ANKS1B, PRDM9, MYL4, PCSK9, CFAP70, CEP63, PWWP2B, ANKEF1, BRDT, COL8A1, PTPRK, SCN7A, ACER1, TSHZ3, OCA2, FGD2, SH3RF2, DNAH7, RIMBP2, TLR5, AQP12B, ZNF485, ZNF735, OR4C16, C2orf15, PRRC2B, RALGPS1, PSG5, ZKSCAN3, PCDHB1, POF1B, GRM7, LTF, DGKK, KIF7, CTTNBP2NL, SPOCK3, CHST5, ACTL6B, MAZ, SDK1, SPTA1, PTGER3, DDC, XPO5, OR14A16, OR51A2, VEGFC, AFF4, SERPINI2, ABCA13, AICDA, MMP1, BPIFB6, SLC36A2, RBMXL3, PLA2G4E, SH3BGRL2, MUC15, SLITRK4, ASB4, OR2W1, NCOA1, COBLL1, CD86, RPS6KA1, IL36A, EMILIN2, TMC3, PCDHB14, GLI2, FSIP2, KNL1, BCAT1, SLC22A14, ZNF598, RDH16, MYH2, MARCO, NDST4, ABCB5, EYA2, NOS1, OR8D2, TBX4, KMT2C, IRGC, H2BW1, CDKN2A, FOXK1, DEFA6, ZIC4, PLCXD3, TUSC3, ADCY1, C6, EPHB2, PTPRF, EIF4G2, ZFHX4, TMPRSS11B, OR12D3, ANKS4B, IARS2, ERVFRD-1, MYO16, C1QTNF7, PLCB3, OR8K3, XIRP1, CRISP2, SKA1, SPATA16, ESX1, OR51F1, CNOT9, NOMO1, DIS3, ARHGAP22, UNC93A, LIMK2, MYH8, CYP2C19, TPO, FGD5, ST6GAL1, EZH2, INTS13, PEDS1-UBE2V1, ERMN, LILRB3, OR4A16, UGT2B10, PRMT5, ZNF711, FBN1, TNR, CLIP4, RHBDL2, SLITRK1, TACC3, FRMD7, ZNF667, OR1L8, MYH1, PRAMEF2, NEU2, TGFBRAP1, DEFB118, COL28A1, BIN2, ITGA8, HCRTR2, PCDHB5, ROS1, VWC2, FGL2, CHST8, PCDHGC5, EPAS1, TNXB, SERPINB7, CCDC158, NGEF, RASSF6, CBLN2, DIO2, MYH10, CFH, CCDC172, LRTM2, SYCE1, SUN3, CRB1, FSCN3, LRCH2, TUBA3C, TECPR2, HRAS, OSBPL6, ANKRD22, SLC9C1, LALBA, CYP3A43, OR4S2, MAGI1, AKR1C8, GAN, OR52L1, ZNF98, PDK4, TMC5, GALNT17, OR4F6, ASTL, SPHKAP, CDH4, SERPINB11, BRINP3, ZNF681, PKDREJ, STK36, WNT5A, ALS2, TNFSF9, ZNF831, DEF6, HTR4, PCLO, MTNR1A, BCLAF1, MUC17, FBXL20, OR10C1, PLXDC2, C8A, DLST, MARCHF11, PASK, BRINP2, JSRP1, OR10G8, FMN2, UNC45B, ERBB2, CFAP91, LAMB4, NTN4, NRG3, TAL1, MORC1, TP63, CNTNAP2, CXCR2, CACNA1A, ZNF208, KLHDC7A, LILRB1, NRAS, LHX6, CCR3, ROBO1, CCDC63, KASH5, GOLGA6L10, ADSS1, PCDHB15, OR4A15, CDK5RAP1, ZNF443, SNAP91, PLVAP, OR8B3, ZNF573, TNP1, KLK5, RIN1, FAM86B2, SWI5, SELENOP, SNRK, PDGFRB, TECTA, EVPL, EDDM3A, FOXQ1, ZNF827, PTPRD, HIF3A, TBC1D5, COL7A1, PCDHGB2, RC3H2, MYBPC1, HEPACAM2, FBXW7, ENTHD1, CASP8, MROH9
Column: pone.0243595.s018.tsv--gene; pone.0243595.s017.tsv--gene
Caption: Database_RTCGA_temp_PostMaxType.tsv.(TSV)  Click here for additional data file

Paper: PMC8382180 (part 1 of 2)
